Paper: PMC3445581
Gene lists read by software from the paper's tables and supplementary files (Rummagene). Names were converted to human gene symbols, whatever the organism studied; row order is not kept.

Column: pone.0043239.s004.xlsx-3881-Gene_Symbol
Caption: **Table S3**  Genomatix output generated from CEL files (GEO: GSE25198; http://www.ncbi.nlm.nih.gov/geo/query/acc.cgi?acc=GSE25198).(XLSX)  Click here for additional data file
Genes (2000): A4GALT AARS2 ABCC2 ABCC5 ABCD3 ABHD10 ABI1 ABLIM1 ABT1 ABTB3 ACAD9 ACADM ACADSB ACBD3 ACLY ACO1 ACO2 ACTC1 ACTG2 ACTL6A ACTL7B ACTR10 ACTR2 ACTR3 ACTR5 ACTR8 ADAM10 ADAM22 ADAM9 ADCY2 ADD1 ADD3 ADGRA3 ADGRG1 ADGRL4 ADK ADM ADNP ADO ADORA2B ADPGK ADRM1 ADSL ADSS2 AFDN AFTPH AGAP1 AGBL5 AGFG1 AGGF1 AGPAT2 AGPAT3 AGPAT4 AGPAT5 AGRN AHCTF1 AHI1 AK2 AKAP8L AKAP9 AKR1B1 AKR7A3 AKT1 AKT2 ALCAM ALDH2 ALDH3A1 ALDH3A2 ALDH6A1 ALDOB ALDOC ALG6 ALKBH1 ALKBH7 ALPL AMACR ANAPC4 ANKRD1 ANKRD11 ANKRD13B ANKRD40 ANKRD6 ANLN ANOS1 ANP32A ANXA1 ANXA10 ANXA2 AP2A2 AP2S1 AP3B1 APBB2 APC2 APEX2 API5 APLP2 APOBEC3A APOBEC3C APP APRT APTX ARAF ARF4 ARFIP1 ARFIP2 ARFRP1 ARG2 ARHGAP12 ARHGAP17 ARHGAP26 ARHGDIA ARID2 ARIH2 ARL1 ARL4C ARL6IP1 ARL6IP4 ARL6IP6 ARMCX3 ARPC1B ARPC2 ARSK ASAH1 ASB2 ASH2L ASPM ATF1 ATF4 ATG16L1 ATG4C ATG5 ATP11B ATP13A3 ATP4B ATP5F1A ATP5F1B ATP5IF1 ATP5MC2 ATP5MG ATP5PF ATP6AP1 ATP6AP2 ATP6V0A1 ATP6V0A2 ATP6V1C1 ATP6V1D ATP6V1H ATP9A ATP9B ATRN ATRX ATXN10 AURKB AZI2 AZIN1 B2M B3GNT7 B4GALT2 B4GALT5 B9D1 BAG2 BAG4 BAHD1 BAIAP2L2 BAP1 BARD1 BAZ1A BAZ2B BCAM BCAP31 BCL2L11 BCL7A BCLAF1 BCOR BCORL1 BET1 BHLHE40 BIN3 BIRC2 BLMH BLOC1S1 BLOC1S4 BLOC1S6 BLVRA BMAL1 BNC2 BNIP2 BNIP3L BOK BOLA1 BPNT2 BRCC3 BRD10 BRD2 BRD7 BRMS1L BRPF1 BST2 BTAF1 BTBD10 BTF3 BTG3 C1GALT1C1 CA11 CA3 CAB39 CADM1 CALD1 CALR CAMK2D CAMK2G CANX CAP1 CAPRIN2 CAPZA1 CAPZA2 CARD14 CARHSP1 CASK CASP3 CASP8 CASP8AP2 CAST CAT CAV1 CAV2 CBFB CBR1 CCDC28B CCDC50 CCDC82 CCDC85B CCN1 CCN2 CCNB1 CCNB1IP1 CCNC CCND1 CCND2 CCNF CCNH CCNL2 CCNY CCSER2 CCT2 CCT5 CCT7 CD164 CD200 CD40 CD44 CD46 CD5 CD52 CD58 CD59 CD63 CD9 CDC123 CDC16 CDC25C CDC27 CDC37 CDC37L1 CDC40 CDC5L CDC6 CDCA7 CDH15 CDH6 CDK10 CDK11B CDK12 CDK2 CDK4 CDK5R1 CDK6 CDK8 CDK9 CDKN1C CDKN3 CDYL CEBPG CELF1 CENPA CENPK CEP170 CEP250 CEP290 CEP43 CEP57 CEP78 CERT1 CFLAR CGRRF1 CHCHD1 CHCHD7 CHD1L CHFR CHIC1 CHMP5 CHN1 CHRM3 CHRNA9 CHRNB1 CHST11 CHST7 CHUK CIAPIN1 CIB1 CIB2 CIPC CITED2 CKLF CLCC1 CLCN2 CLDN11 CLDN15 CLDN18 CLDND1 CLIC4 CLIP1 CLN5 CLNS1A CLPP CLSTN1 CLTA CLTC CLU CLYBL CMAS CMC1 CMTM6 CMTM7 CMTM8 CNKSR3 CNOT2 CNOT3 CNOT7 CNOT8 CNP CNTNAP2 COBL COG1 COG2 COG3 COL16A1 COL4A5 COL4A6 COL7A1 COMMD3 COMMD6 COPA COPG2 COPS3 COPS4 COPS5 COX11 COX6B1 COX7A1 CPA4 CPAP CPE CPLX2 CPM CPNE8 CPQ CPSF1 CPSF2 CPSF4 CPT2 CPVL CPXM1 CRABP1 CRB2 CREB1 CREBL2 CREG1 CREM CRIP1 CRKL CRMP1 CRTAP CRYBB3 CRYZ CRYZL1 CSDE1 CSE1L CSNK1A1 CSNK1E CSPP1 CSTB CTCF CTDSP2 CTF1 CTNNA1 CTNNB1 CTNND1 CTSA CTSC CTSD CTSK CTTNBP2NL CUL1 CUL2 CUL4B CUL5 CUL7 CWC15 CWC22 CWF19L2 CXCL12 CXXC5 DAG1 DAPK1 DAPK3 DARS1 DARS2 DAZAP1 DAZAP2 DBN1 DCAF6 DCBLD1 DCLRE1A DCP2 DCTD DCTN2 DCTN3 DCTN4 DCTN5 DCTN6 DCUN1D4 DCXR DDAH1 DDC DDHD1 DDI2 DDX17 DDX18 DDX20 DDX24 DDX27 DDX28 DDX3X DDX47 DDX5 DDX54 DEAF1 DECR1 DENND3 DERL1 DGUOK DHCR7 DHFR DHX15 DHX32 DHX35 DHX57 DHX9 DIAPH1 DIAPH3 DIDO1 DIMT1 DIS3 DKC1 DLD DLG1 DLGAP3 DLK2 DLST DMAC2 DMTN DNAJA1 DNAJB11 DNAJB2 DNAJB5 DNAJB6 DNAJC1 DNAJC10 DNAJC11 DNAJC15 DNAJC28 DNAJC9 DOCK6 DOLK DONSON DPH3 DPH5 DPY30 DPYSL3 DR1 DRG2 DROSHA DSG2 DST DSTN DSTYK DUSP1 DUSP22 DUT DYNC1I2 DYNC1LI1 DYNC1LI2 DYRK2 DZIP3 E2F7 EBAG9 EBNA1BP2 ECI1 ECPAS ECT2 EDN1 EEF1B2 EEF1E1 EEF1G EEF2 EFNB2 EGLN2 EHBP1 EHD1 EIF1B EIF2AK3 EIF2B1 EIF2S1 EIF3B EIF3D EIF3E EIF3F EIF3G EIF3L EIF4A2 EIF4G1 EIF4G2 EIF4H EIF5B ELAVL1 ELF2 ELL2 ELMO2 ELOA EMC2 EMC8 EML2 ENO1 ENTPD4 ENTPD6 ENY2 EPB41L2 EPB41L3 EPN1 EPN2 EPRS1 EPS8L1 ERAP1 ERBB2 ERBIN ERCC3 ERCC5 ERCC8 ERGIC1 ERI3 ERO1A ESCO1 ESYT2 ETFA ETNK1 ETS1 ETS2 ETV5 ETV6 EXD2 EXOC4 EXOC5 EXOC6 EXOSC2 EXOSC3 EXOSC4 EXOSC7 F11R F2RL1 F2RL2 FABP5 FADS3 FAF1 FAH FAM107A FAM20B FAM53C FAM8A1 FANCG FANCI FAR1 FARSB FAS FBXL19 FBXL20 FBXO28 FBXO38 FBXO5 FBXO7 FBXO9 FBXW2 FBXW9 FCGRT FDFT1 FERMT2 FEZ1 FGD6 FGF2 FGFR1 FGFR2 FH FHL1 FHOD1 FILIP1L FIP1L1 FKBP10 FKBP3 FKBP4 FKTN FLCN FLII FLNA FLNB FLYWCH1 FMR1 FNDC3B FOXJ3 FOXN3 FOXO1 FRG1 FST FSTL1 FTO FUBP1 FUCA1 FXR1 FYN FZD1 FZD3 FZD6 G3BP1 GAB2 GABRA5 GABRB3 GAK GALNT17 GALNT7 GART GAS2L3 GATC GATM GBE1 GCDH GCNT2 GCOM1 GDAP1 GDE1 GDF15 GDI2 GFM1 GFM2 GGA1 GGA2 GGCT GGT7 GHITM GHR GID8 GLCE GLIPR1 GLIPR2 GLRX GLRX3 GLS GLT8D1 GLTP GLYR1 GMPS GNAI2 GNAI3 GNAS GNG11 GNL3 GNS GORASP2 GPAM GPBP1L1 GPC4 GPD2 GPHN GPM6B GPR63 GPR68 GPRASP1 GPRC5B GPX1 GPX4 GPX8 GRAMD2A GRAMD2B GRB10 GREM1 GRIN1 GRM1 GRPEL1 GRSF1 GSDMC GSN GSTA1 GSTA3 GSTCD GSTM2 GSTM4 GTF2A1 GTF2F1 GTF2H1 GTF2H2 GTF2H4 GTF2I GTF3A GTF3C2 GTF3C3 HADH HADHB HBP1 HBS1L HCCS HCFC1 HCFC1R1 HCN2 HDGFL3 HEBP1 HELLS HELZ2 HERPUD1 HES1 HESX1 HIF1A HIGD2A HINT1 HIPK1 HIPK2 HIPK3 HIVEP1 HIVEP3 HMGA2 HMGCS1 HMOX1 HNRNPA2B1 HNRNPAB HNRNPD HNRNPDL HNRNPH1 HNRNPH3 HNRNPL HNRNPR HOMER1 HOXB1 HPDL HS2ST1 HSD17B4 HSDL2 HSF1 HSF2 HSP90AA1 HSP90B1 HSPA13 HSPA5 HSPA8 HSPA9 HSPB1 HSPB8 HSPD1 HSPG2 HTATSF1 HYAL2 HYCC1 ICE2 ID4 IDH1 IFITM3 IFNGR1 IFRD1 IFT52 IFT57 IGF1R IGF2BP3 IGF2R IGFBP2 IGSF11 IKBIP IL11RA IL12A IL17RE IL26 IL4I1 ILKAP IMMT IMP3 IMP4 IMPDH2 INCENP ING1 INPP5B INTS10 INTS4 INTS8 IP6K1 IP6K2 IPO7 IQGAP1 IRF3 IRF4 ISCU ISG15 ISOC1 ITGA2B ITGA5 ITGA6 ITGB1BP1 ITPR1 ITPRID2 IVD IWS1 JADE1 JAG1 JAGN1 JAKMIP2 JMJD1C JMJD7-PLA2G4B KARS1 KAT5 KAT8 KBTBD2 KBTBD7 KCMF1 KCND2 KCNK1 KCTD10 KCTD12 KCTD17 KCTD8 KDELR2 KDELR3 KDM3A KIF18A KIF22 KIF2A KIF3B KIF3C KIF5C KIFAP3 KIFC1 KISS1 KLF3 KLF5 KLHDC4 KLHL12 KLHL20 KLHL23 KLHL28 KLHL42 KLHL6 KLHL7 KLK8 KMT2A KMT5A KPNA1 KPNA3 KPNA4 KPNA6 KRR1 KRT18 KRT222 KSR1 KYNU L2HGDH L3MBTL2 LACTB LAMP1 LAMP2 LAMTOR2 LAP3 LAPTM4A LARP7 LARS2 LAT LBR LDAF1 LENG8 LGALS1 LGALS3 LGALSL LGMN LHFPL3 LIAS LIG1 LIG3 LIMA1 LIN28B LIN7C LMAN1 LMNA LMNB1 LNPK LOXL1 LOXL2 LPGAT1 LRFN1 LRIT2 LRP1 LRP12 LRPAP1 LRPPRC LRRC24 LRRC40 LRRC41 LRRC8A LSM14A LSM3 LSM5 LTA4H LTV1 LY6E LYAR LYPLA1 LYPLAL1 LZTS2 M6PR MACROH2A1 MACROH2A2 MAD2L1BP MAD2L2 MAEA MAF1 MAGED2 MALT1 MAML2 MAN1A2 MAN1B1 MAN1C1 MAP2K4 MAP3K1 MAP3K12 MAP3K7 MAP4K5 MAPK1 MAPK1IP1L MAPK3 MAPK6 MAPKAPK2 MAPKAPK3 MAPRE1 MARK3 MAST2 MAX MBTPS1 MBTPS2 MCEE MCHR1 MCL1 MCM5 MCM7 MDH1 MDK MDM2 MDN1 ME1 ME2 MECP2 MED1 MED10 MED12 MED17 MED19 MED20 MED29 MED30 MED7 MEF2A METAP2 METTL5 METTL9 MGAT4B MGMT MGST1 MGST3 MICB MICU2 MID1IP1 MIER2 MIF4GD MKRN1 MLEC MLN MLX MMP1 MMP15 MMP2 MMP24 MNAT1 MORF4L2 MOV10 MPHOSPH9 MPPE1 MRPL13 MRPL16 MRPL2 MRPL28 MRPL38 MRPL40 MRPL44 MRPL55 MRPS12 MRPS16 MRPS18A MRPS18C MRPS28 MRPS30 MRPS31 MRPS33 MRPS34 MRPS7 MRS2 MS4A8 MSH2 MSMO1 MT2A MTAP MTBP MTDH MTERF3 MTF2 MTFR1 MTMR2 MTPAP MTPN MVD MYBBP1A MYBL1 MYC MYCBP2 MYCN MYOF NAA15 NAA16 NAA30 NAB1 NAB2 NAMPT NAP1L4 NAPG NARS2 NBEA NBN NCAPG2 NCBP1 NCBP2 NCOA2 NCOA3 NCOR2 NCR2 NDRG2 NDUFA6 NDUFAB1 NDUFB6 NDUFC1 NDUFS2 NDUFS4 NDUFS8 NECTIN2 NEK1 NEK2 NEK9 NET1 NF1 NFATC1 NFE2L2 NFS1 NFYB NGFR NGLY1 NHS NIFK NIPBL NIPSNAP2 NISCH NKRF NLGN4X NLGN4Y NLRC5 NLRX1 NMD3 NME7 NOAZFP NOL7 NOL8 NOP16 NOX1 NOX4 NPAT NPC2 NPEPPS NPHP1 NPPB NPR1 NPR3 NPY1R NR6A1 NRBP1 NRIP1 NRP2 NSD3 NSDHL NSG1 NSMCE4A NT5C1B NT5C2 NT5DC2 NTRK3 NUB1 NUCKS1 NUDT16L1 NUDT21 NUDT5 NUMA1 NUP35 NUP50 NUP54 NXT2 OAS1 OAT OAZ1 OAZ2 OAZ3 OCIAD1 OCIAD2 OCLN OGG1 OGT OIP5 OLA1 OLFML3 OPA1 ORC3 ORMDL1 OSBP OSBPL8 OTUB1 OTUD4 OXA1L P2RX4 PA2G4 PABPC4 PACSIN2 PAFAH1B1 PAIP2 PAK2 PALLD PALM2AKAP2 PAM PAM16 PAPSS1 PARP8 PAX8 PBLD PCGF2 PCM1 PCMTD2 PCNA PDCD10 PDCD5 PDCD6 PDCL PDE7A PDGFA PDGFB PDHB PDHX PDIA2 PDIA3 PDIA4 PDIA6 PDK1 PDLIM4 PDLIM7 PDYN PEA15 PEDS1-UBE2V1 PERP PEX1 PEX10 PEX11B PF4 PFDN5 PFKFB1 PFN1 PGAP6 PGK1 PGRMC2 PHACTR2 PHAF1 PHF10 PHF14 PHF19 PHKA2 PHKB PHLPP1 PHTF2 PHYHIP PI4KB PIAS1 PIAS2 PIGC PIGH PIGK PIK3CB PIK3R1 PIM1 PIP4K2B PJA2 PKD2 PKM PLA2G2E PLAA PLAT PLAU PLCG1 PLEKHA3 PLEKHG1 PLEKHO1 PLG PLK2 PLK4 PLS3 PLXNA3 PMM2 PMVK PNKD PNRC1 POLE3 POLG POLR1D POLR1F POLR1H POLR2B POLR2C POLR2L POLR3D POLR3E POLR3H POLR3K POM121 POP1 POP5 POP7 POT1 POU5F1 PPA2 PPAT PPCS PPFIA1 PPIF PPIG PPIH PPM1H PPP1R12A PPP1R12C PPP1R1A PPP2R3C PPP4R1 PPP5C PPP6C PPT1 PPWD1 PRDX2 PRDX3 PRDX6 PRELID1 PREX1 PRKAA2 PRKAB1 PRKAR1A PRKAR2B PRKCI PRKCSH PRKRA PRLH PRM1 PRNP PROC PROM1 PROM2 PRPF18 PRPF19 PRPF4 PRPF40A PRPS2 PRPSAP1 PRR5 PRRC2C PRSS2 PRSS23 PSEN1 PSEN2 PSIP1 PSKH1 PSMA2 PSMA3 PSMB2 PSMB7 PSMC4 PSMD11 PSMD14 PSMD2 PSMD3 PSMD6 PSME2 PSMF1 PSPC1 PSRC1 PTBP1 PTCD3 PTDSS1 PTEN PTGR2 PTK2 PTK7 PTPMT1 PTPN1 PTPN4 PTPRB PTPRD PTPRF PTPRS PTPRZ1 PTS PTTG1 PUF60 PUM1 PUM3 PURA PWP1 PXK PXN PYGL PYGO2 PYY QRSL1 RAB11FIP1 RAB18 RAB23 RAB37 RAB3GAP2 RAB5A RAB7A RAB8B RABAC1 RABGAP1L RABL2B RAD18 RAD23B RAD54B RALA RALB RALBP1 RANGAP1 RAP1B RAPGEF6 RARS2 RASA1 RASA3 RASL10A RASSF1 RAVER2 RB1 RBFOX2 RBM15B RBM25 RBM34 RBM4 RBM41 RBM47 RBM7 RBPJ RBPMS RC3H2 RCAN1 RCL1 RCN1 RCN2 RDH10 RDH14 REEP3 REPS1 RER1 RFC3 RFX7 RGMB RHOJ RIC8A RICTOR RIDA RILPL2 RIT1 RMND1 RND2 RND3 RNF115 RNF13 RNF14 RNF181 RNF187 RNF26 RNF34 RNF38 RNGTT ROCK1 ROCK2 ROGDI RPA3 RPAP2 RPAP3 RPE RPIA RPL23 RPP21 RPRD1B RPS11 RPS21 RPS25 RPUSD3 RRAS RRBP1 RRM1 RRP12 RSF1 RSPH14 RSPRY1 RTF1 RTN4 RTTN RUFY3 RYK S100A10 S100A4 SAE1 SAFB SAP18 SAP30 SAP30BP SAR1A SAR1B SART3 SAT1 SATB1 SAV1 SCAF4 SCAMP1 SCARB2 SCG3 SCHIP1 SCML1 SCN1B SCOC SCYL2 SDAD1 SDC1 SDCBP SDF2L1 SDF4 SDHAF3 SDHB SEC13 SEC14L1 SEC23A SEC31A SEC62 SEC63 SECISBP2 SELENOH SELENOI SELENOP SELENOT SEMA3F SEMA4B SENP6 SEPHS1 SEPTIN10 SEPTIN11 SEPTIN6 SEPTIN7 SEPTIN8 SERBP1 SERF2 SERPINA6 SERPINA9 SERPINE2 SERPINH1 SERTAD3 SESN2 SET SETD3 SETD5 SETDB1 SETMAR SF1 SF3A3 SF3B1 SF3B5 SF3B6 SFN SFXN4 SGO2 SH3GL1 SH3GL3 SH3GLB2 SH3KBP1 SH3RF2 SHOC2 SHOX2 SHQ1 SIAH1 SIGMAR1 SIPA1L2 SIX4 SKAP2 SKP2 SLA2 SLAIN2 SLC16A1 SLC16A10 SLC16A2 SLC20A2 SLC23A2 SLC25A1 SLC25A13 SLC25A17 SLC25A3 SLC25A30 SLC25A32 SLC25A4 SLC26A1 SLC29A1 SLC2A3 SLC2A5 SLC30A5 SLC30A9 SLC35A1 SLC35A2 SLC35A3 SLC38A1 SLC38A12 SLC38A2 SLC39A7 SLC45A3 SLC45A4 SLC50A1 SLC52A2 SLC6A4 SLMAP SLU7 SMAD1 SMAD2 SMAD3 SMAD4 SMAD5 SMARCA1 SMARCA4 SMARCC1 SMC3 SMC5 SMPD1 SMU1 SMYD2 SNAP23 SNAPC2 SNCG SND1 SNRNP200 SNRNP25 SNRPA SNRPA1 SNTB1 SNX1 SNX10 SNX13 SNX14 SNX17 SNX18 SNX2 SNX3 SNX4 SNX5 SOBP SOCS6 SOD1 SON SORT1 SOX2 SOX4 SP1 SP3 SPATA7 SPC25 SPECC1 SPG7 SPOCK3 SPP1 SPPL3 SPTBN1 SPTLC1 SQLE SREK1 SREK1IP1 SRM SRP72 SRPK3 SRPRA SRR SRRT SRSF11 SRSF4 SRSF5 SRSF6 SSBP1 SSR1 SSR3 SSR4 SSRP1 SSTR4 ST6GALNAC4 STAM2 STARD7 STAT1 STAT3 STAU1 STAU2 STC1 STC2 STIM2 STK16 STK24 STK3 STK38 STK4 STOML2 STOX2 STRAP STRBP STRN3 STUB1 STX16 STX7 STYX SUB1 SUCLG1 SUGT1 SUMO3 SURF1 SVIL SVIP SYPL1 SYT1 SYTL2 TAB2 TAB3 TAF1 TAF12 TAF2 TAF6L TAF9 TANK TAOK2 TAP2 TARBP2 TARDBP TATDN1 TAX1BP1 TAX1BP3 TBC1D1 TBCB TBCC TBCEL TBL1X TBP TCEA1 TCEA2 TCF25 TCF7L2 TDG TENT4B TES TEX261 TFAM TFAP2C TFDP1 TFDP2 TFG TFRC TGFB1 TGIF1 THBS1 THOC3 THOC7 THOP1 THRAP3 THUMPD1 THUMPD3 THY1 THYN1 TIA1 TIAM1 TICAM2 TIMM10 TIMM17A TIMM8B TIMP1 TIMP3 TIPRL TK1 TKT TLE4 TLN1 TLR9 TM2D2 TM7SF3 TM9SF3 TM9SF4 TMBIM4 TMC4 TMC7 TMCC1 TMED4 TMEM11 TMEM121 TMEM131 TMEM135 TMEM161B TMEM165 TMEM33 TMEM35A TMEM37 TMEM39B TMEM41A TMEM43 TMEM47 TMEM59 TMEM9 TMF1 TMOD3 TMPO TMPRSS11D TMX1 TNFRSF12A TNFRSF19 TNIK TNIP1 TNNI3 TNPO3 TNR TNRC6A TNRC6B TOM1L1 TOMM20 TOMM70 TOP3B TOR1A TOX3 TP53 TP53BP2 TP53INP2 TPM1 TPR TRA2B TRAF7 TRAM1 TRAP1 TRAPPC10 TRAPPC2 TRAPPC4 TRIM2 TRIM22 TRIM23 TRIM27 TRIM33 TRIM8 TRIP11 TRNT1 TRO TRPC4AP TRRAP TRUB1 TSEN54 TSG101 TSGA13 TSKU TSLIG3B TSPAN17 TSPAN3 TSPAN7 TTC12 TTC27 TTC3 TTLL4 TUBB3 TUBD1 TUBGCP2 TUFM TUSC2 TUSC3 TVP23B TXLNA TXNIP TXNL4A TYMS U2AF2 UBA2 UBD UBE2D1 UBE2H UBE2J1 UBE2J2 UBE2K UBE2S UBE2T UBE2W UBE4B UBL3 UBLCP1 UBN1 UBR5 UBTF UBXN2B UBXN7 UCK2 UCKL1 UCP2 UEVLD UFM1 UGCG UGP2 UHMK1 UMPS UNC13D UNC50 UPF3B UQCR11 UQCRB UQCRC1 UQCRQ UROD USO1 USP1 USP10 USP11 USP15 USP16 USP25 USP28 USP4 USP42 USP47 USP9X UTP3 UTP4 UTRN UTS2R VAMP3 VANGL2 VARS1 VAV2 VAV3 VCL VEGFA VIM VLDLR VPS36 VPS37C VPS4A VPS50 VPS52 VPS72 VTA1 WARS2 WASHC3 WASL WBP11 WBP4 WDHD1 WDR1 WDR18 WDR19 WDR20 WDR33 WDR6 WDR74 WDR77 WDSUB1 WEE1 WRAP73 WSB1 WTAP WWC1 WWP1 WWP2 XPC XPNPEP1 XPO7 XRCC5 XRCC6 YAF2 YBX1 YKT6 YTHDF1 YWHAH YWHAQ ZAP70 ZBTB11 ZBTB39 ZBTB43 ZC3H11A ZC3H15 ZC3H18 ZCCHC2 ZCCHC8 ZCCHC9 ZDHHC5 ZEB1 ZFAND5 ZFP36L2 ZFPM1 ZFX ZFYVE21 ZFYVE27 ZKSCAN8 ZMPSTE24 ZMYM2 ZMYM3 ZMYM5 ZMYND11 ZNF10 ZNF106 ZNF12 ZNF140 ZNF141 ZNF142 ZNF143 ZNF146 ZNF148 ZNF160 ZNF195 ZNF215 ZNF219 ZNF225 ZNF232 ZNF24 ZNF26 ZNF267 ZNF268 ZNF275 ZNF277 ZNF280B ZNF281 ZNF292 ZNF326 ZNF33A ZNF33B ZNF346 ZNF37A ZNF385A ZNF410 ZNF423 ZNF429 ZNF45 ZNF451 ZNF462 ZNF473 ZNF483 ZNF518A ZNF524 ZNF568 ZNF597 ZNF609 ZNF639 ZNF658 ZNF674 ZNF7 ZNF711 ZNF76 ZNF800 ZNF81 ZNF85 ZNHIT1 ZNRF4 ZSCAN21 ZW10 ZYG11B ZZZ3

Column: pone.0043239.s004.xlsx-1388-Gene_Symbol
Caption: **Table S3**  Genomatix output generated from CEL files (GEO: GSE25198; http://www.ncbi.nlm.nih.gov/geo/query/acc.cgi?acc=GSE25198).(XLSX)  Click here for additional data file
Genes (1368): ABCC2 ABCC5 ABCD3 ABI1 ABLIM1 ABT1 ABTB3 ACAD9 ACADM ACADSB ACBD3 ACLY ACO1 ACO2 ACTC1 ACTG2 ACTL6A ACTR5 ADAM10 ADAM22 ADAM9 ADCY2 ADD1 ADD3 ADGRA3 ADGRG1 ADK ADM ADNP ADORA2B ADPGK ADRM1 ADSL ADSS2 AFDN AFTPH AGAP1 AGFG1 AGGF1 AGPAT2 AGPAT3 AGPAT4 AGPAT5 AGRN AHI1 AK2 AKAP9 AKT1 AKT2 ALCAM ALDH2 ALDH3A1 ALDH3A2 ALDH6A1 ALDOB ALDOC ALG6 ALKBH1 ALPL AMACR ANKRD1 ANKRD6 ANLN ANOS1 ANP32A ANXA1 ANXA10 ANXA2 AP3B1 APBB2 APC2 APEX2 API5 APLP2 APOBEC3A APOBEC3C APP APRT APTX ARFRP1 ARG2 ARHGAP12 ARHGAP17 ARHGAP26 ARHGDIA ARID2 ARL1 ARPC1B ARPC2 ASAH1 ASB2 ASH2L ASPM ATF1 ATF4 ATG16L1 ATG4C ATG5 ATP11B ATP4B ATP5IF1 ATP5MG ATP5PF ATP6AP1 ATP6AP2 ATP6V0A1 ATP6V1C1 ATP6V1H ATP9A ATRN ATRX ATXN10 AURKB AZI2 B2M B4GALT5 BAG2 BAG4 BAHD1 BAP1 BARD1 BAZ1A BAZ2B BCAP31 BCL2L11 BCL7A BCLAF1 BCOR BCORL1 BET1 BHLHE40 BIN3 BIRC2 BLMH BLOC1S1 BLOC1S6 BLVRA BMAL1 BNC2 BNIP2 BNIP3L BOK BRCC3 BRD2 BRD7 BST2 BTAF1 BTBD10 BTF3 BTG3 C1GALT1C1 CA3 CADM1 CALD1 CALR CAMK2D CAMK2G CANX CAP1 CAPZA2 CARD14 CASP3 CASP8 CASP8AP2 CAST CAT CAV1 CAV2 CBFB CBR1 CCDC50 CCN1 CCN2 CCNB1 CCNB1IP1 CCNC CCND1 CCND2 CCNF CCNH CCNL2 CCNY CCT2 CD164 CD200 CD40 CD44 CD46 CD5 CD52 CD58 CD59 CD63 CD9 CDC123 CDC16 CDC25C CDC27 CDC37 CDC37L1 CDC5L CDC6 CDCA7 CDH15 CDH6 CDK10 CDK11B CDK12 CDK2 CDK4 CDK5R1 CDK6 CDK8 CDK9 CDKN1C CDKN3 CDYL CEBPG CELF1 CENPA CEP250 CEP290 CEP43 CEP57 CEP78 CERT1 CFLAR CHCHD7 CHD1L CHFR CHIC1 CHN1 CHRM3 CHRNA9 CHRNB1 CHST11 CHST7 CHUK CIB1 CIB2 CITED2 CKLF CLCN2 CLDN11 CLDN15 CLDN18 CLIC4 CLIP1 CLN5 CLNS1A CLPP CLSTN1 CLTA CLTC CLU CMAS CMC1 CMTM7 CMTM8 CNKSR3 CNOT2 CNOT3 CNOT8 CNP CNTNAP2 COBL COG1 COG2 COG3 COL16A1 COL4A5 COL4A6 COL7A1 COMMD3 COMMD6 COPG2 COPS3 COPS4 COPS5 COX11 COX6B1 COX7A1 CPA4 CPAP CPE CPLX2 CPM CPNE8 CPQ CPSF1 CPSF4 CPT2 CRABP1 CRB2 CREB1 CREBL2 CREG1 CREM CRIP1 CRKL CRMP1 CRTAP CSE1L CSNK1A1 CSNK1E CSTB CTCF CTDSP2 CTF1 CTNNA1 CTNNB1 CTNND1 CTSA CTSC CTSD CUL1 CUL2 CUL4B CUL5 CUL7 CXCL12 CXXC5 DAG1 DAPK1 DAPK3 DARS1 DARS2 DAZAP1 DAZAP2 DCP2 DCTD DCTN2 DCTN3 DDAH1 DDC DDX17 DDX20 DDX47 DDX5 DDX54 DEAF1 DECR1 DGUOK DHCR7 DHX32 DIAPH1 DIAPH3 DIDO1 DIS3 DKC1 DLD DLG1 DLST DNAJB11 DNAJB2 DNAJB6 DOLK DONSON DPY30 DR1 DROSHA DSG2 DST DSTN DUSP1 DUSP22 DUT DYNC1LI1 DYNC1LI2 DYRK2 E2F7 EBAG9 EBNA1BP2 ECI1 ECT2 EDN1 EEF1B2 EEF1E1 EFNB2 EGLN2 EHBP1 EHD1 EIF2AK3 EIF2S1 EIF3B EIF3E EIF3F EIF3G EIF4A2 EIF4G1 EIF4G2 EIF4H EIF5B ELAVL1 ELF2 ELL2 ELMO2 ELOA EPB41L2 EPB41L3 EPN1 EPN2 EPRS1 EPS8L1 ERAP1 ERBB2 ERBIN ERCC3 ERCC5 ERO1A ESCO1 ESYT2 ETFA ETS1 ETS2 ETV5 ETV6 EXOSC7 F11R F2RL1 F2RL2 FABP5 FADS3 FAF1 FAH FANCG FANCI FAS FBXL19 FBXO5 FBXO7 FBXO9 FBXW2 FCGRT FDFT1 FEZ1 FGF2 FGFR1 FH FHL1 FHOD1 FIP1L1 FKBP4 FKTN FLCN FLNA FLNB FMR1 FNDC3B FOXJ3 FOXN3 FOXO1 FRG1 FST FSTL1 FTO FUBP1 FUCA1 FXR1 FYN FZD1 FZD3 FZD6 G3BP1 GAB2 GABRA5 GABRB3 GAK GALNT17 GART GATM GBE1 GCNT2 GDAP1 GDF15 GDI2 GGA1 GGA2 GGCT GHITM GHR GLCE GLIPR1 GLRX3 GLS GMPS GNAI2 GNAI3 GNAS GNG11 GNL3 GNS GPAM GPC4 GPD2 GPHN GPM6B GPRASP1 GPRC5B GPX1 GPX4 GPX8 GRB10 GREM1 GRIN1 GRM1 GRSF1 GSN GSTA3 GSTM2 GSTM4 GTF2F1 GTF2H1 GTF2H2 GTF2H4 GTF2I GTF3A HADH HADHB HBP1 HBS1L HCFC1 HCN2 HDGFL3 HEBP1 HELLS HELZ2 HERPUD1 HES1 HESX1 HIF1A HINT1 HIPK1 HIPK2 HIPK3 HIVEP1 HIVEP3 HMGA2 HMGCS1 HMOX1 HNRNPA2B1 HNRNPAB HNRNPD HNRNPDL HNRNPH1 HNRNPL HNRNPR HOMER1 HOXB1 HPDL HS2ST1 HSD17B4 HSDL2 HSF1 HSF2 HSP90AA1 HSPA13 HSPA5 HSPA9 HSPB1 HSPB8 HSPG2 HTATSF1 HYAL2 ICE2 ID4 IDH1 IFNGR1 IFRD1 IFT52 IFT57 IGF1R IGF2BP3 IGF2R IGFBP2 IGSF11 IKBIP IL11RA IL12A IL26 ILKAP IMMT IMP3 IMP4 IMPDH2 INCENP ING1 IP6K1 IP6K2 IPO7 IQGAP1 IRF3 IRF4 ISCU ISG15 ISOC1 ITGA2B ITGA5 ITGA6 ITPR1 IVD IWS1 JAG1 JAKMIP2 JMJD1C KARS1 KAT5 KAT8 KBTBD2 KBTBD7 KCND2 KCNK1 KCTD12 KDM3A KIF22 KIF2A KIF3B KIF3C KIF5C KIFAP3 KIFC1 KISS1 KLF3 KLF5 KLHL12 KLHL42 KLHL6 KLHL7 KLK8 KMT2A KPNA1 KPNA3 KPNA4 KPNA6 KSR1 LAMP1 LAMP2 LAP3 LAPTM4A LARP7 LAT LBR LENG8 LGALS1 LGALSL LGMN LIAS LIG1 LIG3 LIMA1 LIN28B LIN7C LMAN1 LMNA LMNB1 LOXL1 LOXL2 LRP12 LRPAP1 LRPPRC LTA4H LY6E LYAR LYPLA1 LYPLAL1 LZTS2 M6PR MACROH2A1 MACROH2A2 MAD2L1BP MAD2L2 MAEA MAF1 MALT1 MAML2 MAP2K4 MAP3K1 MAP3K12 MAP3K7 MAP4K5 MAPK1 MAPK3 MAPKAPK2 MAPKAPK3 MAPRE1 MARCHF7 MARK3 MBTPS2 MCHR1 MCL1 MCM5 MCM7 MDH1 MDM2 ME1 ME2 MECP2 MED1 MED10 MED12 MED17 MED19 MED20 MED29 MED7 MEF2A METAP2 MGMT MGST1 MGST3 MICB MID1IP1 MKRN1 MLEC MLN MLX MMP1 MMP15 MMP2 MMP24 MORF4L2 MOV10 MPHOSPH9 MRPL13 MRPS12 MRPS16 MRPS30 MRPS7 MRS2 MS4A8 MSH2 MSMO1 MTAP MTBP MTDH MTF2 MTMR2 MTPN MYBBP1A MYBL1 MYC MYCBP2 MYCN MYOF NAA15 NAA30 NAB1 NAB2 NAMPT NAPG NBEA NBN NCBP1 NCOA2 NCOA3 NCOR2 NCR2 NDRG2 NDUFA6 NDUFB6 NDUFS2 NDUFS4 NDUFS8 NECTIN2 NEK1 NEK2 NEK9 NET1 NF1 NFATC1 NFS1 NFYB NGFR NHS NIPBL NISCH NLGN4X NLGN4Y NLRC5 NLRX1 NOL7 NOX1 NOX4 NPAT NPC2 NPEPPS NPHP1 NPPB NPR1 NPR3 NPY1R NR6A1 NRIP1 NRP2 NSD3 NSDHL NT5C2 NTRK3 NUMA1 NUP54 OAS1 OAT OAZ1 OAZ2 OAZ3 OCIAD2 OCLN OGG1 OGT OIP5 OLFML3 OPA1 ORMDL1 OSBP OSBPL8 OTUB1 P2RX4 PACSIN2 PAFAH1B1 PAIP2 PAK2 PALLD PALM2AKAP2 PAM PAPSS1 PARP8 PAX8 PBLD PCM1 PDCD10 PDCD5 PDCD6 PDCL PDE7A PDGFA PDGFB PDHB PDHX PDIA3 PDIA4 PDIA6 PDK1 PDLIM4 PDLIM7 PDYN PERP PEX1 PEX10 PEX11B PF4 PFDN5 PFKFB1 PFN1 PGK1 PGRMC2 PHF10 PHF14 PHF19 PHKA2 PHKB PHLPP1 PHTF2 PI4KB PIAS1 PIAS2 PIGH PIK3CB PIK3R1 PIM1 PKD2 PLAA PLAT PLAU PLCG1 PLEKHG1 PLG PLK2 PLK4 PLS3 PLXNA3 PMM2 PMVK POLE3 POLG POLR1F POLR1H POLR2B POLR2L POLR3D POM121 POP1 POP5 POP7 POT1 POU5F1 PPA2 PPAT PPFIA1 PPIF PPP1R12A PPP1R1A PPT1 PRDX2 PRDX3 PRDX6 PREX1 PRKAA2 PRKAB1 PRKAR1A PRKAR2B PRKCI PRKRA PRM1 PROM1 PROM2 PRPF19 PRPF4 PRPS2 PRPSAP1 PRR5 PRSS23 PSEN1 PSEN2 PSIP1 PSKH1 PSMA2 PSMB2 PSMB7 PSMC4 PSMD11 PSMD14 PSMD2 PSMD3 PSMF1 PSPC1 PSRC1 PTBP1 PTCD3 PTDSS1 PTEN PTGR2 PTK2 PTK7 PTPN1 PTPRB PTPRD PTPRF PTPRS PTPRZ1 PTTG1 PUF60 PUM1 PURA PWP1 PXK PXN PYGL PYGO2 PYY RAB11FIP1 RAB18 RAB23 RAB37 RAB7A RAB8B RABAC1 RABGAP1L RAD18 RAD54B RALA RALB RANGAP1 RAPGEF6 RASA1 RASSF1 RB1 RBFOX2 RBM25 RBM4 RBPJ RBPMS RCAN1 RCN1 RCN2 RDH10 RFC3 RFX7 RGMB RHOJ RICTOR RILPL2 RIT1 RND2 RND3 RNF14 RNF26 ROCK1 ROCK2 RPA3 RPE RPIA RPL23 RPP21 RPS11 RPS21 RPS25 RRAS RRM1 RSF1 RSPH14 RTF1 RTN4 RUFY3 RYK S100A10 S100A4 SAE1 SAFB SAP18 SAP30 SAR1A SAR1B SART3 SATB1 SCAMP1 SCARB2 SCG3 SCHIP1 SCML1 SCN1B SDC1 SDCBP SDF4 SEC13 SEC23A SEC31A SEC62 SEC63 SECISBP2 SELENOH SELENOI SELENOP SELENOT SEMA3F SEMA4B SENP6 SEPHS1 SEPTIN10 SEPTIN11 SEPTIN6 SEPTIN7 SEPTIN8 SERBP1 SERPINE2 SERPINH1 SERTAD3 SESN2 SETD3 SETDB1 SETMAR SF1 SF3A3 SF3B1 SFN SH3GL1 SH3GL3 SH3KBP1 SHOC2 SHOX2 SIGMAR1 SIX4 SKP2 SLA2 SLC16A1 SLC16A2 SLC20A2 SLC25A1 SLC25A13 SLC25A17 SLC25A3 SLC25A4 SLC26A1 SLC29A1 SLC2A5 SLC30A5 SLC30A9 SLC35A2 SLC38A1 SLC38A2 SLC39A7 SLC45A3 SLC6A4 SLMAP SLU7 SMAD1 SMAD2 SMAD3 SMAD4 SMAD5 SMARCA1 SMARCA4 SMARCC1 SMC3 SMC5 SMPD1 SMU1 SMYD2 SNAP23 SNCG SND1 SNRNP200 SNRPA SNRPA1 SNX1 SNX10 SNX13 SNX14 SNX17 SNX18 SNX2 SNX3 SNX4 SNX5 SOBP SOD1 SORT1 SOX2 SOX4 SP1 SP3 SPATA7 SPG7 SPP1 SPPL3 SPTBN1 SPTLC1 SQLE SRM SRP72 SRPRA SRR SRRT SRSF5 SSBP1 SSR1 SSR3 SSR4 SSRP1 SSTR4 STAM2 STARD7 STAT1 STAT3 STAU1 STAU2 STC1 STC2 STIM2 STK16 STK24 STK38 STK4 STOML2 STRAP STRBP STRN3 STUB1 STX16 STX7 SUCLG1 SURF1 SVIL SVIP SYT1 SYTL2 TAB2 TAF1 TAF12 TAF2 TAF6L TAF9 TAP2 TARBP2 TARDBP TAX1BP1 TAX1BP3 TBC1D1 TBCEL TBP TCEA1 TCF7L2 TDG TFAM TFAP2C TFDP2 TFG TFRC TGFB1 THBS1 THRAP3 THY1 TIA1 TIAM1 TICAM2 TIMM17A TIMP1 TIMP3 TIPRL TK1 TKT TLE4 TLN1 TLR9 TM7SF3 TMCC1 TMED4 TMEM43 TMEM47 TMEM59 TMEM9 TMF1 TMPO TMX1 TNFRSF12A TNIK TNIP1 TNNI3 TNPO3 TNR TNRC6B TOM1L1 TOP3B TOR1A TOX3 TP53 TP53BP2 TP53INP2 TPM1 TRA2B TRAM1 TRAP1 TRAPPC10 TRIM2 TRIM22 TRIM27 TRIM33 TRIP11 TRNT1 TRO TRRAP TRUB1 TSG101 TSGA13 TSPAN3 TSPAN7 TTC12 TUBB3 TUBGCP2 TUFM TUSC3 TXNIP TYMS U2AF2 UBA2 UBD UBE2D1 UBE2H UBE2K UBE2T UBE2W UBE4B UBL3 UBN1 UBXN7 UCK2 UCP2 UFM1 UGCG UGP2 UMPS UNC13D UPF3B UQCR11 UQCRC1 UROD USO1 USP1 USP10 USP15 USP16 USP25 USP28 USP4 USP42 USP9X UTP4 UTRN VAMP3 VANGL2 VARS1 VAV2 VAV3 VEGFA VIM VLDLR VPS36 VPS37C VPS4A VPS52 VTA1 WASL WBP4 WDR1 WDR6 WDR77 WEE1 WSB1 WTAP WWP1 WWP2 XPC XRCC5 YAF2 YBX1 YKT6 YWHAH ZAP70 ZBTB11 ZC3H11A ZCCHC8 ZEB1 ZFP36L2 ZFPM1 ZFX ZKSCAN8 ZMPSTE24 ZMYM2 ZNF10 ZNF12 ZNF140 ZNF141 ZNF143 ZNF148 ZNF215 ZNF219 ZNF232 ZNF24 ZNF26 ZNF268 ZNF280B ZNF281 ZNF292 ZNF33A ZNF33B ZNF37A ZNF410 ZNF423 ZNF451 ZNF462 ZNF674 ZNF7 ZNF711 ZNF76 ZNF81 ZNHIT1 ZNRF4 ZSCAN21 ZW10

Column: pone.0043239.s002.docx-0-Gene
Caption: **Table S1**  PCR primer sequences used for validation of microarray results.(DOCX)  Click here for additional data file
Genes (13): ATP5F1B FGF2 IGF1R IGFBP2 KIF5C LMNA MFN1 PCGF2 PKM POU5F1 SLC2A3 SOX2 UCP2

Column: pone.0043239.s005.xlsx-CTCF-HIFF-Gene_Symbol
Caption: **Table S4**  Transcripts identified within common frameworks CTCF-HIFF, ETSF-HIFF and SMAD-E2FF.(XLSX)  Click here for additional data file
Genes (158): ADD1 AFDN AGGF1 AGPAT3 AGRN AKT1 ALDH6A1 ALPL ANLN ANXA2 AP2S1 ARHGAP12 ARHGDIA ARL6IP4 ATP13A3 ATP6V1H BHLHE40 BLOC1S1 BLVRA CA11 CCNB1IP1 CDH15 CDK5R1 CDK8 CDK9 CEP290 CGRRF1 CHFR CHST7 CITED2 CLDN11 CLDN15 COG2 COL4A6 CRKL CRYZL1 CTSA DAZAP1 DDC DDX18 DIDO1 DUSP1 DUSP22 DYNC1LI1 DYRK2 EEF1G EIF4G2 EIF4H ELF2 ENO1 ENTPD6 EPS8L1 EXOSC7 FBXO5 FKBP10 FLNA GAK GLS GNAS GPBP1L1 GPC4 GPM6B GTF2H1 HBP1 HES1 HIF1A HNRNPD HS2ST1 HSF1 HSPA9 HSPB1 IMP4 KLK8 KMT5A KPNA3 KSR1 LAPTM4A LRPAP1 LRPPRC LRRC24 MAP4K5 MAPKAPK3 MAX MDM2 MRPS34 MRS2 MTPAP NAA30 NAB2 NAMPT NCBP1 NEK1 NFATC1 NPPB OCIAD1 OCLN ORMDL1 OTUD4 PAFAH1B1 PALLD PDIA2 PHF19 PIP4K2B PKM PLK2 PLS3 PPAT PTGR2 PTPRB RBFOX2 RBM15B RBM34 ROCK2 RTN4 RYK S100A10 SAR1A SCHIP1 SDF4 SEC13 SEC31A SEMA4B SFXN4 SH3KBP1 SLC25A1 SLC45A3 SLC50A1 SMAD1 SMAD3 SNX17 SNX18 SNX2 SREK1 TAF6L TCF25 TFDP1 THOP1 TM9SF3 TP53INP2 TSGA13 TTC3 TUBB3 TXNIP U2AF2 UBE2J1 UBE2J2 UBR5 UCKL1 UNC13D UTP4 VARS1 VEGFA WDR33 YTHDF1 ZC3H15 ZCCHC8 ZFYVE27 ZNF568

Column: pone.0043239.s005.xlsx-ETSF-HIFF-Gene_Symbol
Caption: **Table S4**  Transcripts identified within common frameworks CTCF-HIFF, ETSF-HIFF and SMAD-E2FF.(XLSX)  Click here for additional data file
Genes (266): ABT1 ADAM10 ADM ADSS2 AFTPH AGPAT2 AGPAT3 AKAP9 ALDH3A2 ANLN AP2S1 APC2 ARAF ARFRP1 ARMCX3 ATG5 ATP5F1B BAZ2B BCAP31 BCL2L11 BMAL1 BRD7 CAB39 CAPRIN2 CARHSP1 CAT CCN2 CCND1 CD164 CD63 CDC16 CDH15 CHFR CIPC CLIP1 CNKSR3 CNOT3 CNOT8 COG2 COG3 COL16A1 CPXM1 CTNNA1 CTSA CUL1 CUL4B CXXC5 DAZAP1 DCAF6 DCTN3 DDAH1 DDHD1 DDX5 DEAF1 DHX32 DHX35 DNAJB5 DNAJC10 DYRK2 ECPAS EEF1B2 EIF4H ELL2 ENO1 EPRS1 EPS8L1 ERCC5 ERCC8 ETS1 ETS2 EXOSC3 FAF1 FARSB FBXO5 FBXO7 FGF2 FGFR1 FHL1 FLII FLNA FMR1 FOXJ3 FOXN3 FST FYN FZD3 GAK GCOM1 GDI2 GFM2 GID8 GLS GNAI3 GNS GPD2 GPR68 GPRASP1 GSN GSTM4 GTF2I GTF3A HELLS HNRNPD HSP90AA1 HSP90B1 HSPG2 ID4 IGF2BP3 IMMT ISCU JMJD7-PLA2G4B KARS1 KCND2 KLHL23 KLHL6 KLK8 KMT2A KPNA6 KSR1 LAMP1 LAT LGALS3 LIG1 LIG3 LY6E MAEA MAN1C1 MAP4K5 MAPRE1 MAST2 MAX MBTPS1 MCL1 MDM2 MDN1 MGMT MID1IP1 MORF4L2 MPHOSPH9 MRPL38 MTAP MYOF NAMPT NDUFA6 NFATC1 NFE2L2 NISCH NPAT NR6A1 NXT2 ORMDL1 PAIP2 PALLD PAPSS1 PCM1 PEX10 PIK3R1 PIM1 PJA2 PLEKHG1 PLS3 POLR3E POLR3H POP7 POT1 PPCS PPIH PRDX6 PROM2 PSEN2 PSIP1 PSMB2 PSMF1 PTBP1 PTCD3 PTK7 PTPMT1 PTPRD PTPRF PTPRS RAB11FIP1 RAB5A RAD23B RBFOX2 RBM7 RCN1 RFX7 RICTOR ROCK2 RPS11 RTTN SAR1A SCHIP1 SDF4 SEC31A SEPHS1 SERBP1 SERPINA9 SERPINE2 SESN2 SF3B1 SH3GL1 SIGMAR1 SKP2 SLC2A5 SLC35A2 SLC39A7 SMAD2 SMAD3 SMYD2 SNAP23 SNRNP200 SNX14 SNX2 SNX5 SPP1 SRSF4 SSR1 SSR3 SSRP1 STAT3 STC1 STK16 STOX2 TAB2 TAF12 TAOK2 TARDBP TFAM TFDP1 TIAM1 TLN1 TMEM39B TP53INP2 TRAPPC10 TRIM22 TRO TSPAN17 TUBGCP2 TUFM TVP23B UBE2S UNC13D USP11 USP16 USP25 USP4 USP42 UTRN VAV2 VCL VLDLR WSB1 ZAP70 ZBTB11 ZC3H15 ZC3H18 ZFYVE27 ZMYND11 ZNF142 ZNF225 ZNF26 ZNF268 ZNF423 ZNF429 ZNF800

Column: pone.0043239.s005.xlsx-SMAD2-E2FF-Gene_Symbol
Caption: **Table S4**  Transcripts identified within common frameworks CTCF-HIFF, ETSF-HIFF and SMAD-E2FF.(XLSX)  Click here for additional data file
Genes (99): ABCD3 AGPAT4 AKT1 ANOS1 BAP1 CAT CDH6 CDK12 CHN1 CIB1 CIPC CLPP CNKSR3 CNOT2 COMMD6 CPT2 CTNNA1 DDX5 DEAF1 DENND3 DHCR7 DNAJB6 EIF2S1 ERGIC1 EXOSC7 FHL1 FHOD1 GABRA5 GATM GGA2 GNAS GRAMD2A GTF2H4 GTF3C3 HIPK3 HMOX1 HNRNPH3 IGFBP2 IKBIP INCENP JAG1 KCTD10 KIF18A KPNA3 MAP4K5 MBTPS1 MCEE MEF2A MICU2 MMP2 MPPE1 MRPL2 NBEA NOL8 NPC2 NUMA1 OIP5 OLA1 ORMDL1 PBLD PCGF2 PDGFB PDIA4 PEX1 RABL2B RAD23B RBM34 RNF38 ROGDI RRP12 SCML1 SDHB SESN2 SLC45A3 SMARCA4 SP1 SP3 SREK1IP1 SRRT SRSF11 STAU2 STK4 STX16 SVIL TANK TCF7L2 THY1 THYN1 TLE4 USP28 USP4 VARS1 VAV3 WWP2 XRCC6 YAF2 ZMYM5 ZNF148 ZZZ3

Column: pone.0043239.pdf-1-Gene_symbol
Genes (49): ACTL6A ATF1 BAZ1A BCOR BHLHE40 BMAL1 BRD7 BTF3 CNOT2 CREB1 CREG1 CTCF DR1 ELL2 ETS1 ETV6 FOXO1 GTF2F1 GTF2H1 GTF2H4 HCFC1 JMJD1C KDM3A KLF5 MED17 MED7 MLX MYBBP1A NAB2 PHF10 PIAS2 RB1 SAP18 SAP30 SMAD1 SMAD5 SSBP1 STAT3 TAF2 TCF7L2 TFAP2C TFDP2 THRAP3 TP53BP2 YBX1 ZNF143 ZNF281 ZNF410 ZNF451

Column: pone.0043239.pdf-5-Gene_Symbol
Genes (48): ADSL ALDH3A2 ALPL ASPM BST2 CBR1 CCNB1 CCNC CCND1 CCNF CDKN3 COMMD3 CRABP1 CTSC CUL1 DKC1 DSG2 ECT2 EEF1B2 EPRS1 FABP5 FGF2 FGFR1 FKBP4 GABRB3 GART GPC4 GPM6B HELLS HNRNPA2B1 HNRNPAB IDH1 IMPDH2 KIF5C LTA4H MAD2L2 MCM7 MGST1 MKRN1 MPHOSPH9 MSH2 NEK2 NFYB PGK1 PIM1 POU5F1 PPAT PSMA2

Column: pone.0043239.pdf-7-Gene_Symbol
Genes (12): ALDH2 ALDH6A1 ALPL ATF1 CCND1 F2RL1 FGF2 GHR GPX4 HEBP1 IGF1R IGF2R

Column: pone.0043239.pdf-8-Gene_Symbol
Genes (9): OAZ1 PAIP2 PDGFA PDK1 PGK1 PRDX2 SERPINH1 SLC16A1 SLC2A3

Column: pone.0043239.pdf-9-Gene_Symbol
Genes (13): ADM AKT1 ALDOC BHLHE40 BNIP3L CCN2 CITED2 COPS5 CREB1 CTSD CXCL12 EDN1 ENO1

Column: pone.0043239.pdf-11-Gene_Symbol
Genes (9): PPP5C SLC2A3 SMAD2 SMAD3 SP1 TFRC TXNIP VEGFA VIM

Column: pone.0043239.pdf-12-Gene_Symbol
Genes (11): ARHGDIA CALR DHCR7 DHX9 GCDH GORASP2 HELLS HNRNPA2B1 IDH1 INPP5B KIF22
